Source: Rummagene, which extracts columns of genes from supplementary tables. Genes are given as human symbols even where the study used another organism, and not in the table's order.

Genes (7): PCYT1B, CYP2J2, CYP3A4, GBA1, GPX3, SLC8B1, CYP2U1
Column: pharmaceuticals-13-00355.nxml--Human_Ortholog

Paper: PMC7693530
